Paper: PMC12444767
Source: Rummagene, which extracts columns of genes from supplementary tables. Genes are given as human symbols even where the study used another organism, and not in the table's order.

Column: DataSheet2.xlsx-Table_S2-id
Genes (260): ACTG2 ADH1B ADH7 ADHFE1 ADIPOQ AGTR1 AKR1B1 AKR1B10 ALDH3A1 ALKAL2 ANGPTL1 ANGPTL7 ANLN APOBEC2 APOC1 AQP4 ASB5 ASPM ATP1A2 ATP4A ATP4B AURKB B3GAT1 BCHE BIRC5 BUB1 C16orf89 C1QTNF7 C6orf58 C7 CA9 CAPN13 CAPN9 CARTPT CASQ2 CCKAR CCKBR CCL20 CCN5 CDCA2 CDH17 CDH19 CDH3 CDX2 CEACAM6 CELA3B CENPF CEP55 CFD CHGA CHI3L1 CHIA CHRDL1 CKAP2L CKB CKM CKMT2 CLDN1 CLDN3 CLDN7 CLIC6 CLRN3 CNN1 COL10A1 COL1A1 COL2A1 CPA2 CST1 CST6 CTHRC1 CWH43 CXCL1 CXCL17 CXCL3 CYP4X1 DEPDC1B DES DLGAP5 DNER DPT DRD5 ECRG4 EHF EPCAM EPHA7 ESRRG EXO1 F13A1 FABP4 FAP FBP2 FHL1 FNDC5 GATA5 GC GHR GHRL GJB2 GKN1 GKN2 GPM6A GPM6B GREM2 GRIN2D GRP HCAR3 HJURP HLF HOMER2 HOXA13 HOXB9 HOXC6 HOXC9 HSPB8 IGF2BP3 IL11 IL13RA2 INHBA IRX3 KCNA5 KCNB1 KCNE2 KCNJ15 KCNJ16 KCNMA1 KCNMB2 KCNQ1 KIF14 KIF18A KIF4A KLK6 KLK8 KRT20 KRT24 KRT6B KRT80 LGI1 LIFR LINGO2 LIPF LIPG LMOD1 LTF LYVE1 MACC1 MAL MAMDC2 MAP7D2 MELK MMP1 MMP10 MMP12 MMP3 MMP7 MNX1 MORN5 MT1G MUC13 MUC6 MUCL3 MYH11 MYL9 MYOC MYOT MYRIP NCAM1 NEK2 NEXMIF NMU NPTX1 NUF2 OGN OLFM4 OVOL1 PAIP2B PBK PCOLCE2 PDIA2 PDILT PDK4 PDZRN4 PENK PGC PGM5 PI16 PIK3C2G PLA2G7 PLCXD3 PLIN1 PLIN4 PLN PLP1 PPP1R3C PRIMA1 PSAPL1 PSCA PTCHD1 RBFOX3 RBM24 RBPMS2 RDH12 REG3A RERGL RPRM RSPO2 RYR3 SCGB2A1 SCN7A SCNN1B SCUBE2 SERPINA5 SERPINB5 SFRP1 SH3GL2 SIGLEC11 SLC1A2 SLC26A7 SLC26A9 SLC28A2 SLC2A12 SLC60A1 SLC6A14 SMPX SMYD1 SOSTDC1 SPC25 SPINK2 SPP1 SST STMN2 SULT2A1 SYNM SYNPO2 SYT4 TAC1 TAFA4 TCEAL2 TFF2 TMED6 TMEM100 TMEM35A TMPRSS4 TNFRSF11B TPX2 TRIM29 TRIM31 TRIM50 TTK UBE2C UBE2QL1 UGT2B15 VIL1 VIP VSIG1 VSIG2 VSNL1 WNT2 XKR4 ZBTB16 ZNF385B
